Paper: PMC4138080 (part 3 of 3)
Gene lists read by software from the paper's tables and supplementary files (Rummagene). Names were converted to human gene symbols, whatever the organism studied; row order is not kept.

Column: pone.0104709.s001.xlsx-DCM_vs_CNT-Gene_Name
Genes (2362): EPSTI1, MYH7B, MIOX, FIRRM, SLC16A12, SLC35D1, IL18, SEMA4B, SERPINE2, HEPACAM, RP9, LGALS12, CHLSN, TRADD, XPA, C10orf67, SLCO5A1, ZNF395, PRSS23, ZNF385C, WASF3, KCND3, ADAMTS4, IL2RB, HPDL, TCEA3, NSF, CAPN11, STX4, POLD1, CACHD1, MYO9B, ABCG2, BTBD6, SLC25A28, AQP3, PNPLA7, XAF1, TAC4, UBAC2, DNAJB4, CEP126, CHKB, IL38, CAPN6, LIMA1, ALPK1, NATD1, UAP1L1, HGFAC, NAP1L2, HMGN1, BCL6, NDUFA10, MRPL35, CNTN4, ESCO1, MANF, CYP2C8, PTMA, MIIP, TPO, ATP8B1, MZF1, ECT2L, NME1, TYMP, GREM1, FCGBP, CDRT4, TCOF1, DZIP3, VCL, ACTN2, DEPP1, TTN, TXLNB, TTC9, RPS6KC1, MAX, ACAP3, C11orf52, SOCS1, PRSS50, SFRP5, CPNE1, CCAR1, KAZALD1, ITGBL1, DMRTB1, CSF1, UCN2, BHLHE40, SLC5A10, MED9, CARHSP1, GUCY2C, HDX, BCL3, TRAM1L1, DDX43, FYB2, ATP6V0E1, CHP2, ANKDD1A, PRELP, INTU, ADCK1, RAB27A, PYGM, GCAT, PABPN1, FOXH1, PPP1R16A, NRXN1, PDLIM1, VPS37B, ELANE, TIMP3, NME3, ZNF7, VBP1, COL9A1, TMPRSS11E, SYNPO2, PLCL2, GSTK1, RUNDC3B, APOL2, F2RL2, DEPDC5, TNFRSF12A, FABP4, CTPS2, CLEC10A, MT1G, C19orf18, SERTAD4, CLEC1A, JKAMP, NASP, DCBLD2, CCDC107, MCRS1, DUSP23, PLD2, NR5A2, ARHGEF5, MRPS30, MYZAP, MARS2, STK38L, SUGP1, SP100, MROH2B, MARK4, TRIM39, MSS51, ZNF529, TRIM56, CRY1, WDR12, REC8, ARFGEF3, KCNIP2, ASAH2B, GAS7, NQO2, IFT172, HS3ST3A1, PDE3B, RASL10B, SCRN1, SLAIN2, SLC43A2, LIMK2, TAL1, IFI35, TRAP1, OSMR, RTN4R, TBC1D7, ABCD4, TBX6, ZBED6, MTSS2, GSN, LIPJ, PSMB10, ACSL5, PIM3, LPCAT2, GPC5, TMEM253, MMP25, ZNF540, ADCY6, NUDT4, NFKBIA, ADGRG7, ADGRG1, CHRNA6, SLC6A20, RDM1, FABP3, ASPM, CFAP263, PTPRN2, PLGRKT, OMA1, NOXA1, IL17RD, ACSL4, TMEM44, CILP, MYLK4, TNFRSF14, FCRL2, MIA, CMPK2, PCNT, PRR29, PLEKHD1, CYP2U1, CAT, ADAMTS9, TFCP2, DNAJC5G, EML3, PER3, PARP12, DIPK2B, PSME2, TMEM50B, SNX22, MPLKIP, SS18, CCDC183, HMBOX1, C4A, DPEP2, BEND6, CABP7, KCNJ12, RTP1, STK32A, SLCO1A2, GPCPD1, THEM6, WT1, SLC1A7, TYRP1, OR4A15, RANBP3, GRXCR2, AEBP1, ANKFN1, AMOTL2, HLTF, SAFB, PTPN13, MAFG, G6PD, REC114, TM4SF18, GNLY, PCDH7, SFTPB, C10orf105, CDH2, XRCC1, OGN, PLBD1, SLC17A9, PRRG4, NXPH4, SCAND3, LYG1, OSBPL6, RLN2, SORT1, ACSM6, OCIAD2, DXO, SLC6A1, SLC2A12, CCDC148, FBXW7, PRRC2C, ZNF546, B3GNT9, CDAN1, TARBP1, GDF7, MRGPRF, CAVIN2, RGS16, PARP9, PPIG, LNP1, KCTD20, PALM, SLC25A34, ADGRL3, POLM, ARL6IP4, TRIM22, FSD2, ADCYAP1R1, POLA2, CENATAC, PTP4A1, NPPB, ARPIN-AP3S2, PLAU, BTN3A3, PLA2G15, CPN2, ANKRD53, KRABD3, GLUL, CCP110, KYNU, NAIP, NSG1, DEFB124, FIBCD1, THY1, ZBTB40, P3H2, GLCCI1, LARP4B, FHIP1B, ALDH16A1, ENG, IFITM1, BCDIN3D, ME3, NR4A2, RPS6KL1, TSPYL2, CPNE8, MCHR1, LTBP4, AKR7A3, CLSTN2, RIMS3, CHMP5, IKBIP, HSF4, NEK7, PRIMPOL, GOLM2, BNIP3, MT-ATP6, LRRC49, COL27A1, HRH2, ST6GALNAC4, UNC93A, HDHD3, PSD2, C4orf46, GADD45A, CSF3, ARFGAP3, RIPPLY2, FRRS1, DLGAP5, ARHGAP24, DCTN6, LANCL1, RCN1, SVOP, TSEN54, JARID2, KLF15, EXOSC7, SEC31A, NDUFB1, SVEP1, PCSK1, PGF, COMMD1, PCDHGA12, SYT11, SEMA6B, GRTP1, EXOC6B, FRMD4A, APOE, COLGALT2, ADGRL4, DCC, TREX2, SLC22A4, COMT, PTAFR, DGCR6, ZNF692, BLM, SMYD2, SLC2A6, C3orf52, COL14A1, ADPRH, RPF2, CLASRP, ZNF331, ATP13A5, FGL2, TOX, ARFGAP1, FHL5, SMURF2, L3MBTL1, STAT3, TRIM40, KIFC2, SHCBP1, AMOTL1, BTC, TLCD2, RPL26L1, JAM3, ZFPM2, EDN1, CEMIP2, GPR173, MAP1LC3B2, CXCL8, FLRT1, IRF6, AHSA1, CDC16, KLF5, TMEM151B, CFAP92, PLEKHH1, NUDT16L1, SMAD6, SSTR2, PCSK6, SLC2A5, GPM6B, APLP1, ADGRE1, IL3RA, APEX1, DSG1, STAT2, NTNG1, NDUFA3, CTH, FNBP4, PDCD4, CREM, HACD2, ANO2, SAMD8, FGF1, ULBP2, MYL12A, BGN, ASXL1, TOPORS, SCN3A, LCN15, COMTD1, MAFF, SLC16A9, ZNF335, KCNJ4, HLA-F, NUPR1, TMEM258, RBBP6, GABRA4, AVPR1B, CMKLR2, DHX58, RDH13, UPF2, AKAP7, PLCH1, RCN2, COL16A1, KCNA4, GGH, PSMB9, ETV6, KCNJ2, GABPB2, EDA2R, CCNYL1, GPR68, PHLDB2, EEF2K, WNT10B, FECH, FMNL2, TMEM62, DDX28, PLS3, MAN2B1, TRIM15, ANGPTL7, SELENOS, ABI3BP, SHFL, NME7, DCBLD1, ACOT4, KLHL32, GPSM1, SDSL, ZNFX1, PRR5, C1R, PGPEP1, TSPAN8, FOS, TNFSF14, STK17A, TMEM220, GALNT18, OR2W1, ITGB5, RASD1, DNAJB5, ZNF804A, LTBP1, VTA1, MIXL1, CYS1, ACKR1, FNDC1, PAX3, SLC8A3, ZNF513, PTPN21, ALPK2, SEMA4G, PCDH17, KCNC3, DEDD, MCM4, DDX39A, RRAD, ZFP36, RASA3, IL6, SHROOM3, NOSTRIN, CCL19, CHRM5, PDIA6, ABCG1, ETV7, PLSCR1, IRF2BPL, DUSP9, NFKB2, RALGDS, COL1A2, NLRP13, NAAA, SYNPO2L, HUNK, WDR54, ZNRF1, CPN1, CADM2, THSD7A, PERP, PLA1A, INPP5E, RBM6, SAFB2, SEPTIN11, NKTR, PEX39, FAU, PRKRIP1, SPOCK2, FAM124A, SPSB3, IFIH1, TEAD2, AZIN1, HCFC1R1, EDN2, PTGDR2, LYPD1, ETS2, DOK1, CNTFR, TNNT3, CHD2, FITM2, MARVELD1, TRPM7, ZNF385A, PODXL2, CALCOCO2, PLAAT4, ISG15, GIMAP7, CADPS2, SV2B, MMP2, PLPBP, SAMD11, IGF1, OST4, UGCG, C5AR1, ADAMTS7, RSAD2, ITGB4, HTRA3, CARD9, PLEKHO1, GPR132, WARS2, LRRC66, GIMAP4, PFDN2, NOL3, MAOA, DTX3L, GAREM1, ZSCAN4, OR2AK2, FFAR4, HMGB2, TMEM92, ZNF891, CPT2, ADNP2, CFTR, SLC24A4, PDHX, NECTIN3, ZMAT4, MYH6, FAP, GPRASP2, GPA33, ITIH5, FGFR1OP2, COMMD3, RGS9BP, CEP170, XPR1, IER5, MSH5, PSMD10, CREB5, SMAD7, UNC13A, TNFAIP2, GHR, RNASE13, JPH2, QPCT, CRISP1, MAP3K11, PRELID1, TPK1, ANKRD18A, KCNN2, FGF10, POLR1E, PLAGL1, SMIM5, DBF4, PRMT9, BATF2, PTEN, ZNF48, CIART, NRIP3, CASP7, FSIP2, NNMT, PIK3C2A, TMEM119, TRMT6, MLYCD, CPNE5, SHC4, RPS6KA6, COX6A2, MYO19, MYH10, JAK3, MOG, EFCC1, MXRA8, ARVCF, USP36, QTRT2, IL1RN, IPO5, RCC1L, CYP11A1, DRD4, KRTAP12-3, TDRD3, MATN2, PCP2, SAMD10, TACO1, ERI2, ARHGEF1, ACADS, GPR27, SMYD4, GABRQ, ZC3H12A, VASN, RPS6KA5, CD5L, POF1B, PTGFRN, TIMD4, FBXO41, CD109, C6orf163, MFN2, ANO8, WSCD2, COX7A2, RNF19B, FAM219B, TLCD1, TSPAN15, HSP90AB1, ZNF541, MRPL41, ESM1, SMPD4, NR1D2, HECTD3, ZDHHC19, BAG3, KCNA6, SLC6A15, EXPH5, SGCE, PRDM13, GPR35, MAP1LC3C, PDE8B, RPUSD2, MX1, TRAPPC2, ANAPC13, TANC2, TMEM40, ASIP, OXCT1, PMFBP1, ALDH4A1, SGCG, IRF9, KIF2B, MOCOS, TNFRSF10A, WNT10A, CBLB, CYP4V2, SOCS2, IQCC, CALR, BTNL2, GLP1R, CLGN, SMLR1, EGFL8, OAS2, CCDC28B, CHGB, ARHGEF9, PROS1, IRX2, CTRL, VWA3A, CWC25, PGBD4, HRK, FSTL3, TBCEL, ENPP7, ITGA3, CCND1, SERPINB1, APOA4, IHO1, ATPAF2, BTG2, POLI, TRIM69, YWHAQ, MAST4, ATP1A2, HEMK2, HERC5, PCDH12, AGTPBP1, TTLL7, TREX1, ZFAND6, WHR1, ABLIM2, EXT1, CBARP, SPAG4, KPTN, ADGRG6, NOP2, RSPH4A, FST, TMEM254, SLC6A9, SKOR1, APOBEC4, CIDEA, MACO1, KRT5, ZNF655, GAS2L3, USP6, OPRK1, SNX3, CCL21, GLT8D2, RGS2, ATP2C1, TXNIP, DLK2, SH3BP2, C5, CHD1, ITIH3, SPDEF, CNNM4, CLNK, CLEC4D, LRRC38, GRAMD1A, FAM53B, LONRF1, SPON2, SLAMF1, FUZ, CRLF3, PUM3, ARHGAP25, EGR3, CTSF, GARIN1A, HAPLN3, GJA3, MANEAL, SORBS1, RNF146, LYPD6, UCMA, NTRK2, EGLN3, HSPBAP1, IL15RA, FAM43A, TRAF6, IFT43, CYP21A2, PDILT, ASB15, CRTAC1, ADRB1, FAXDC2, NEDD9, NEK10, COL8A1, PLOD1, DUSP19, PPM1F, TLL1, PRG4, MT3, C2CD4B, NUSAP1, UBE2Q2, FRZB, DLG4, MYCBP2, APOL3, SLC15A4, SNTB1, APOL4, ANXA7, MYOF, TMA7, SREBF1, ARG2, IFI6, ADH1B, SRSF4, DOK3, TEF, CLU, C11orf96, PTDSS1, C8G, MYL5, KCNJ3, TNIP2, EMP1, DHCR24, DUS1L, RBM41, SGSM2, ABCA13, DPM1, DMC1, IER5L, PRG2, MT-CYB, DDX11, MUC20, STAM, IL20RA, H1-2, MAP3K6, VPS41, RHOU, FSD1L, EVI2B, SCRG1, RTL8A, FGF7, HCCS, ISLR, SYNDIG1, ST8SIA2, FOSB, BTBD16, OGFOD3, ACSM3, ZGRF1, SERPINF1, FLT3LG, DIP2C, TNXB, ERG, DNAJB1, LAD1, PIM1, ZNF366, GARNL3, MUC19, SCPEP1, CFD, SPDL1, PDLIM3, LRRC4C, IFT140, DPM3, EPHB6, HLA-A, PRELID2, ENPP5, MAPK7, CIMAP1B, ITGB1BP2, MAZ, APOL6, LTBP2, CFAP45, TIPARP, EGF, NUDT9, CLIC3, NOD1, AK4, IL27, ORAI2, MRC2, MAPK10, GJD3, FCRLA, THBS4, IKZF4, CXCL14, CREB3L2, ASPSCR1, GKAP1, NSMCE1, SELENOT, CLVS1, RRN3, MAPRE2, LIF, MRPS6, PEX7, ERBB3, CPLX3, ALKAL2, CELSR3, LZTS3, BMPR1B, HACD4, PTPRM, LIPE, OGT, BATF, PPID, NEUROG3, PDE4B, H2AC11, SAMD9L, DAPK3, ALAS2, POFUT2, ADAMTS15, IFRD2, NPIPB15, TSPAN11, TBX18, BDNF, ALOX15B, C19orf12, SP140L, COG5, NAALADL2, ANKRD11, RASEF, SEC61A2, UPF1, CASKIN1, ATP10D, ARL4A, ILF3, DRC10, RUVBL1, SPATA24, CCL18, COMMD8, PCCB, CDK5, MEOX2, KLF4, SLC37A1, SSC5D, NT5C1A, FOXP1, AASS, TNFRSF6B, SGF29, FBRSL1, OAS3, PFDN1, MASP1, IFI44L, OMD, SPC24, TBX4, TVP23A, TXNRD1, DZIP1L, ERICH1, RAB10, ATP6V1G1, SYNGR2, WDR74, SMARCE1, AGPAT1, LOXL3, SLC25A5, FZD7, CCL11, CIRSR, FAM89B, C14orf132, CCT3, RPL7L1, PADI4, CCDC150, CEP85L, UNCX, SLPI, CACNG8, PNP, DCPS, MBD2, TNNI3K, PF4, BDP1, GRIK3, RNH1, LYN, MEIS1, HSPA4L, HEMK1, SNCA, HLA-DOB, NIPA2, MIA2, WDR49, OVGP1, VCPKMT, MLPH, RND1, MANEA, FBLIM1, DNAJC6, NEIL1, DDX60L, SELE, SOX10, IRGC, LPCAT4, CCDC146, GPS2, JMY, USH2A, CPT1A, HMOX2, FFAR2, EFHD1, PER1, HDC, IFIT3, GOLGB1, CDHR2, PANK1, CTF1, VPS35L, PER2, GFM2, MICALL1, RAB3IL1, FBXO5, UQCR11, BLOC1S1, CCDC122, TCIM, CD101, POTEE, USH1C, SHISAL1, UBQLN1, CDK3, SLC5A4, TMEM144, TMEM168, CX3CL1, CDC25B, KCNN3, PRXL2B, NKAPL, ZNF189, PDGFRL, IL36R, SLIRP, PSMB8, BRD10, CRELD1, SHB, TLCD5, MAMDC2, RAPGEF3, STC1, SLFN13, ARHGAP1, NKD2, PTGES, DNAH3, C6, STEAP3, MCTP1, C9orf72, PPP1R42, BAG4, RBFOX1, NDUFV2, IFIT2, DGKG, SLC25A20, FAH, MS4A4E, DLST, COX4I2, OR4M2, HLA-DMA, RNF122, C8orf34, NDN, RTEL1, CHST9, SYT2, SECTM1, ADAM20, TARS2, AP1M1, GLCE, ADRA1A, SGTB, PRKD1, ASPHD1, RIGI, ATP5MC1, IL20RB, C15orf62, WWTR1, COL4A3, L3MBTL4, GRIA4, ATAD3B, CDC7, IDO1, FUNDC1, NANOS1, LRRC43, PODN, ENAM, CAGE1, ENDOU, LAMA2, CPLX1, GBP3, ASB12, NOTCH3, RSPH6A, TNK1, GAGE10, ATF4, CXCL3, EPOR, SMTN, WARS1, IL15, NT5C2, FLYWCH2, ZNF10, SEZ6L, TBC1D30, RASSF7, CCDC120, RRAS2, ATP6V1B1, RELN, SHISA2, ELF1, CCDC85A, MGAT4C, ABCA7, TNFSF10, TMEM255B, CLDN20, ZNF536, EEF1A1, MAPT, CRLF1, TSPAN9, CCDC80, CHD7, EML2, SLC25A27, RPRD1B, GBX1, CD80, HTRA1, WTAP, IGFBP3, LEFTY2, IRF1, MAP3K7CL, QPCTL, SCN1A, PLEKHS1, CDR2L, GNAZ, ACADL, TGFBR2, STON1, ANKRD66, ENC1, DYNLL1, NMRAL1, DNHD1, GRB14, ZNF714, CNTNAP1, SH3RF2, CLK1, ZNF844, GHITM, CLCN3, GFRA1, DGKA, RGL3, LNX2, MVK, TAPBPL, ZFP36L2, TNFRSF11A, ATP2A1, RCAN1, FNDC3B, RAMP3, UNC5C, ANKRD12, BBS10, TTC6, KRTCAP2, ULK3, CD40, SPG7, EGR4, USF1, RASGRP3, MT-ND1, KLF7, ARRDC3, PNPLA2, PAQR4, CHRM3, DSCAML1, EDEM3, ZNF534, PI16, CYP2E1, KLHL28, TYRO3, CCL2, SOS2, DKK3, CHI3L1, ITPKA, AP3M2, CXCL1, CORO6, PDE4A, NR4A1, NOD2, CDHR4, ORC1, CA14, ZNF208, ADAMTSL1, CSRNP1, PLXDC2, ZPLD1, HLA-E, SRPRB, DUSP10, EIF4EBP1, ARRDC1, TGM2, UBA7, CPE, MTURN, SLC16A6, APCDD1L, TMEM233, SPEF2, SEC14L5, GOLGA8F, HSPA8, JAK2, AKAP8L, DNAI7, MX2, TAP2, DAAM1, KLKB1, CAVIN4, NUP153, NLGN2, SPTBN5, IFI16, DNAJC30, IFIT1, MELTF, NOVA1, SLC9C2, KLHL40, ITM2A, LSAMP, CCL23, UPF3A, UNC80, PPM1G, CASP4, PUS3, PDE4C, ASB9, KIF20A, TM4SF1, DIRAS3, LUC7L, CACNB2, LUM, SFSWAP, FAM50A, SLC39A10, B3GNT7, PKP4, NOTCH4, ZNF292, KCNE3, ANGPTL1, ERICH5, H2AC15, PRAMEF2, SOD3, SNAP91, RUNDC3A, PHEX, CRISPLD2, IL10RB, GFER, NLRC5, UBE2L6, MARVELD2, LRSAM1, BMP6, STK39, KLHL13, SLC30A1, MXRA7, MAN2A2, PRSS54, LAMB1, PITRM1, CA11, C3, HOPX, ACE2, KLHDC8A, RTL3, IFI30, ADIPOQ, C1QTNF9, SLC13A3, PTGIR, CES3, DUSP16, TAF6L, NCKIPSD, BAZ1A, CFAP95, LMBRD1, MCAM, NKX2-3, SMC3, CES1, ZBTB45, GAB3, PTPRZ1, THBS1, METRNL, IL18BP, SERPINE1, ACVR1, ADGRL1, VPS13D, PFKFB3, MRPS14, CXCL11, TRNP1, NR4A3, PGPEP1L, KY, ZNF845, ZNF688, ACTA1, FAM47B, POSTN, ZMYND12, ADARB1, NSG2, SSBP4, ZNF141, ASPN, THOC7, AMER1, BTN3A1, BATF3, GASK1B, HEY2, TM2D1, TNNI1, UBAP2, ZNF195, NUTM2F, TRUB1, SPATA16, CIITA, RELB, ABCA4, NNT, CITED4, HYLS1, RAD51D, ZC3HAV1, DCT, TCEAL1, SLC9A1, KMT2B, SP110, CDKL4, SYCP1, NAA16, FHL3, CA3, ZNF787, KIF13A, ATXN7L2, MISO1, ARL6IP1, VSTM2L, MYCN, MYO1D, FIZ1, ACAA2, EZHIP, F2R, HMGN2, HRCT1, EMP3, MZT2A, TRIM50, CPNE3, NRSN2, HSD17B3, MPP3, MME, PDE2A, RANBP2, RECK, ZAR1L, CXorf58, MSX1, RBM3, KRT15, YIF1A, HJV, SEPTIN4, PCDHGA3, PDCD1, MYORG, NAV1, CFAP77, PLEKHH2, S100A3, MYOC, SLITRK5, SAAL1, LSS, CRIPTO, DEK, ENDOD1, TGFBR3L, PRDM16, PSMG4, CYP3A43, RND3, AP1S2, HGF, PAIP2, VPS37D, AHNAK2, RIPK3, GPR156, ABLIM1, AXL, CD5, TMEM135, NHLRC3, P2RY11, WSCD1, GPR88, MIEF2, PTGES3L-AARSD1, AP3M1, PNMA3, MAP3K7, BRSK1, MALT1, GCM2, PPP1R3C, MECR, RASD2, PURA, ELOVL2, CHIC2, CD58, DDX56, TIPE1, DRAM1, COPS7B, LAGE3, PENK, NR1D1, GPAT2, GATM, POLR2H, PC, FAM89A, HLA-DOA, USP46, PPP5C, P2RX6, SLC14A1, GABARAPL2, TEAD4, UBE2T, MAP2, TSPYL5, SLC38A2, SIRAL1, TRIM8, CBFA2T3, RXFP2, RAD23B, DNAH14, MAFK, NFKBIZ, TSC22D2, PLAC1, PCDHB15, C1orf198, CYB5R1, MLKL, CAMSAP3, USP43, SCD, JADE2, TCAF2, ACAT2, CCDC73, MZT2B, ANKRD9, FIBIN, TRMU, LINGO1, TMEM203, PLXNB1, SCOC, GPATCH4, CAPS, OGDHL, FHL1, RAMAC, FGF18, DBP, JAM2, ZMYND19, ATAD2, TUBA1A, TENT5A, SLCO1C1, CHDH, PHF1, HSPA1B, ENTPD3, TAP1, PLA2G2F, SLA2, NRP2, DAZL, BIRC3, FAM110B, TENT5B, GBX2, TRMT112, LINGO2, IL17RB, MTHFR, MADCAM1, ZNF487, ATN1, GPR179, S100A11, HAL, JUNB, ZNF202, CPT1B, SLC19A2, PDXP, MCTP2, ZNF571, DRAXIN, TPM2, HAPLN1, CYP2J2, CRYM, ASAP3, SLC66A3, GPD1, CTNNBIP1, C1orf115, RPL35, ZBTB47, ASB10, LGR6, DOCK3, ABAT, COL21A1, MYRFL, MVP, FAM181B, DEFB1, CENPA, PCSK5, MICAL3, SYTL2, ZNF232, SSBP3, PCDH11Y, TCTN3, SMIM1, COMMD6, CYP1B1, IKZF2, S100A4, FAM167B, AGXT2, STX10, CYP46A1, ZNF213, ATP8B2, TMUB1, MGLL, TCIRG1, EMILIN3, XPO1, FREM1, APOL1, TNFRSF1A, PTPN4, SLC29A2, SCN2B, TGFBR3, MYO1H, CISD3, HSD3B7, KIF2C, CPLANE2, LRRN4CL, KCNH8, GXYLT2, CCDC159, TNS2, ISCA2, GOLGA8R, SLC25A23, CCDC57, NPIPB3, CDC25A, ZNF511, GSAP, DYNLT5, RNF207, CD19, STUM, NTN5, UBB, APOB, SLMAP, TDRD5, H1-8, PRKAB1, ARHGEF6, AADACL3, SERPINI1, CDK9, RIPK1, NR2F1, P4HA1, RNF113B, ECM2, HCN3, SLC2A14, PIPOX, MEST, SUV39H2, FRMD7, ELL2, ZNF205, ISYNA1, MYPN, AKAP6, LILRA1, TRIP10, PROM1, SQLE, SDC1, UBE2U, RGCC, BABAM2, VASH2, RHOJ, PTX4, IFITM3, ADAP1, PCYOX1L, IRX3, AKAP8, HYAL4, CFAP276, HSPB8, CRIP1, TBCK, C14orf180, ABI3, SLC13A4, DPT, TUBA3E, PHACTR1, PRKD2, ACACB, TIAM1, OR13C8, LMAN2L, PLEKHA7, SCGN, SNED1, PARP14, SMCO1, ZMIZ1, ASMT, TSC22D4, GDF3, STRN4, PKNOX2, MMP24, CDHR1, ATP6V1E1, CYP11B1, SELENBP1, PTRH2, MAGEA4, TRMT9B, CHRAC1, VMO1, HEXD, RAB23, MT-ATP8, TIMM8A, ATP13A1, SNRPB2, CYP27B1, MFAP5, PKD2, OFD1, SPATA4, IL17D, PPP1R35, CCL4L2, KRT222, FN3K, TNFRSF21, IRAK2, SMS, GBP2, GALNT9, IFT80, PLEKHF1, COX7A1, FAM171A2, GBP1, SACS, YWHAG, FZD1, GPAM, HMX1, SORBS2, RIPK2, ANKS3, ABTB2, SNCG, FAM180B, PRRC2B, ARID3C, E4F1, ZDHHC8, ALG14, RARRES1, BLOC1S2, ACTG2, KCNK1, NID2, SFRP4, KERA, COA1, CSPP1, MT-CO2, ISG20, NFKBIL1, WIPI1, BPIFB3, ANGPT2, SH3RF1, CCL8, PTP4A3, ANKRD13A, DSG2, NTRK1, PAOX, FMOD, KCNAB1, SH3BGR, FAM110D, RPP25L, REM2, SLC15A3, ZC3HAV1L, GNMT, POP5, SPOCK1, CCDC68, MXRA5, GABBR2, PPP1R1A, CMIP, ITFG1, LTF, MTRES1, ACADM, CENPT, ADAMTS6, NPPA, IGFBP4, NFATC2, SMG5, TOGARAM2, TAF1C, TKT, TRAPPC3L, ADIRF, CFAP61, TACR3, CHSY1, CYGB, RNF152, PDCD6, COL3A1, KHSRP, DACT2, LRRC75A, TSPAN7, PTN, PRR22, DMKN, SMOC2, ARTN, SOCS3, PNRC1, WNT6, ST6GAL2, CFI, ELAVL3, STOX2, CRLS1, CLIC2, PPP1R14D, TBX5, ABHD2, ARL17B, SPTLC3, CHRD, HSPA5, NUP62CL, TSN, TMEM65, CHODL, HHATL, ITPKB, NR2C1, DNTTIP1, TMEM132E, PVR, ZNF774, TAF9B, IL19, RAD54L2, TGFB2, GLRB, CADM3, ANKH, FKBP1B, ICAM1, RSAD1, CDK11A, DLG1, CMTM6, ATP6V1E2, CRISPLD1, DPH3, EEF1E1, OXGR1, TRDN, PGAP4, MT-CO1, RNF126, HSD11B1L, SLX4IP, TRIM21, BMAL1, ORMDL3, UQCC4, LMO3, PELI3, HSPB3, SAP30L, GNL2, UCHL1, ITGAE, MT-ND2, FSHR, GPR146, GIMAP8, MYO7A, KCNMB3, NPR3, VCAM1, GSG1L, FMO4, WFDC1, GOLGA8B, ACKR3, FBXO16, DHRS11, GOT1L1, UBQLN2, MT-ND4L, CRHBP, VN1R1, ZNF628, TOMM34, TMEM31, RGMA, PEAR1, CTSH, GOLGA6L4, KCTD11, RAP1GAP, TSPEAR, INTS2, SETD6, SSTR5, ALOX12B, NIPSNAP1, PRKACB, IL32, ACP4, MARCHF11, EGR1, STARD13, EMP2, NDNF, ATP6V0D1, ANTXR1, GDF10, ACR, PHIP, PITPNM2, BBS1, TIMP4, FLNC, SBNO2, NEXMIF, KLF9, HROB, NPTXR, TAS2R10, PABIR3, LRRC30, SLITRK4, KCNC4, SOX12, RIF1, MKRN2OS, SLC9C1, FGD6, MOV10, NAGLU, TMEM64, PRODH, PML, KCNE4, SYT8, MUC1, ZNF579, ZBTB26, EPHA3, CEACAM19, COG8, MT-ND4, LAMP3, CYP1A1, FAM135B, SLC40A1, SLC1A4, AKAP9, IFNAR2, NGFR, HGSNAT, STAT4, SCGB1D2, NCOA7, P4HA2, XCL1, FBXO2, CSTF1, HERC6, FOXJ1, NUDT8, KRTAP5-9, EHHADH, CWF19L2, POGLUT2, CIC, ALS2CL, FOXL1, SLC36A2, LIMD1, SPNS2, LRP5, TSHZ2, CXCL10, SLC19A3, GPR137B, CPQ, CAPN15, PLEKHG6, GNG4, PLA2G4F, TP53INP2, NREP, TUBB2B, PZP, CD36, SARDH, OGFR, STAP2, SEC23A, PQBP1, CYP2R1, BSPRY, TESK1, SLC35B3, HSPA2, DOK7, PPP3CA, COL5A3, RAPGEFL1, BMP7, NPR1, CNN2, ELF3, C4B, C3orf70, YPEL2, PMP2, AAMDC, KLRC1, MT-ND3, PPP1R3E, ADAM11, FBLN2, HSBP1L1, DMRTA2, SERTAD3, RABGGTA, ARMS2, GRAP, SDC2, TGIF1, TMED7, ZNF865, TNFRSF13B, SLTM, IGSF10, PCDHGB6, UBR1, PHKG1, TNNT2, CDCA2, ZNF808, UBL7, FOXJ2, BAZ2B, C8orf76, TOB1, ZNF354A, DACH1, GRIK4, LPAR4, COX10, TMEM223, MTFR2, CDC42BPA, GSC, AGXT, DDR1, TPM3, SPATS2L, MAPK4, PIP5KL1, PIDD1, CEBPD, MT-ND5, CTSD, ECI1, ACSS2, SGTA, SLC2A4, GPR22, LPL, RAD52, SPINK1, ATF3, YARS2, BCAS1, TMED5, POLR2J, FAM193B, TAS2R19, MFAP4, C1GALT1C1, COPS8, USP22, ATP13A3, CHRNA5, AAK1, PIGH, SLC12A7, CORIN, SLC17A1, RAB29, PHC2, NFASC, URB1, AHI1, BCO1, ZNF681, PRR19, RNF113A, LRRFIP2, GIMAP5, SLC29A1, SLC26A9, IFITM2, MYOZ2, GBP4, MFGE8, KLF12, CDK14, PSENEN, USHBP1, ANKRD1, SAGE1, DAND5, ZNF155, ADAMTSL5, ATXN7L3, KCNJ5, GARIN6, EFHD2, TIMELESS, GAL3ST4, TMEM245, ANKRD50, TUBB4A, CDK10, PTCD2, ALG11, CD9, PTPRH, BAHCC1, ATP1B3, CORO1B, KRTAP10-4, STAT1, ZNF214, MAN1C1, LY9, HOXD3, ERAP2, MC2R, PDE4DIP, TRIM47, MTSS1, C14orf93, HIF1AN, TET1, COCH, MN1, PCP4L1, FAAH, MT-ND6, SLC6A16, SULT1C2, SCUBE2, GLDC, TALDO1, SPNS3, IFI44, LYPD5, FPGT-TNNI3K, HCN4, TEX12, POU2F2, SCN3B, ADCY4, WDCP, DNAH2, ERICH2, PCDH10, SEZ6L2, DHRS12, SDK2, ODC1, OAF, MT-CO3, HES1, DDX46, CTHRC1, SRRD, DIPK2A, ITPKC, B4GALNT3, LGALS9, ADM, FOSL2, NYAP2, SOCS6, CD14, VIPR2, MBD6, AMY1A, CAVIN3, PTF1A, SLC25A25, NAP1L3, MGAT4A, SUSD4, PLCE1, AKR1B1, EEIG1, SLC16A7, PRKAR1A, MID1IP1, ELN, PAFAH2, CTDSPL
